Paper: PMC9688865
Gene lists read by software from the paper's tables and supplementary files (Rummagene). Names were converted to human gene symbols, whatever the organism studied; row order is not kept.

Column: cells-11-03702.nxml--Syndrome
Caption: and mental retardation in the early stage of development including ataxia and opisthotonos [29] (**Table 1**)  Multisystem disorders associated with mutations in genes involved in vesicular trafficking to LROs. Mutated gene, clinical and cellular phenotype as well as the correspondent mouse model are reported. * Abnormalities observed in the mouse model. Abbreviations: MYH9, Myosin-9; MYH9RD, MYH9-related thrombocytopenia; FHL3, Four and a half LIM domains protein 3; HPS, Hermansky–Pudlak Syndrome; ARC, Arthrogryposis, Renal dysfunction and CholestasisMYO5ARAB27AMLPHMYH9UNC13DLYSTHPS1 HPS4AP3B1HPS3HPS5HPS6DTNBP1BLOC1S3BLOC1S6AP3D1VPS33B VIPAS39
Genes (10): FHL3, ARC, BLOC1S3, DTNBP1, HPS3, HPS6, BLOC1S6, HPS5, HPS1, AP3D1
